Paper: PMC7297635
Source: Rummagene, which extracts columns of genes from supplementary tables. Genes are given as human symbols even where the study used another organism, and not in the table's order.

Column: jrd-66-205.nxml--Gene
Caption: 18 (P18) compared with the CL on day 15 of the non-pregnant cows (NP15; **Table 2**)  Top 10 genes of increased or decreased in the corpus luteum (CL) of pregnancy (P15 and P18) compared with the CL of non-pregnancy (NP15)Accession No.PPARDCD5LERCC2ISG15ZNRD1MSX2P2RY4NOP10LMO3GJB1CYP21A2CSNK1DPLCG1FN1ANKRD50HSPA1AWRNIP1EIF4BPPP4CRPA1
Genes (6): CYP21A2, ISG15, MX1, MX2, OAS1, PPARD

Column: jrd-66-205.nxml--Day_15_of_pregnancy_30_genes
Genes (19): CYP21A2, EDEM3, HSD3B1, ITGB5, LAS1L, LRSAM1, MRPS28, MSX2, NUCB1, PFN3, POLR1B, PPARD, PRF1, PTPA, SCG2, SF3A2, TERF2IP, TPD52L1, UTS2R

Column: jrd-66-205.nxml--Unnamed_4
Genes (20): ANKRD50, CD5L, CSNK1D, CYP21A2, EIF4B, ERCC2, FN1, GJB1, HSPA1A, ISG15, LMO3, MSX2, NOP10, P2RY4, PLCG1, POLR1H, PPARD, PPP4C, RPA1, WRNIP1
